Gene lists read by software from the paper's tables and supplementary files (Rummagene). Names were converted to human gene symbols, whatever the organism studied; row order is not kept.

Genes (10): RPS16 RPS13 RPS15 RPS18 RPS24 RPS17 RPS19 RPS21 RPS23 RPS20
Column: animals-15-03203.nxml-Table_3-Station_1

Paper: PMC12609651
